Source: Rummagene, which extracts columns of genes from supplementary tables. Genes are given as human symbols even where the study used another organism, and not in the table's order.

Genes (7): BAG6, C6orf47, CLIC1, GPANK1, MSH5, PRB3, WHR1
Column: 41598_2024_72289_MOESM5_ESM.docx-1-Genotype; 41598_2024_72289_MOESM6_ESM.docx-3-Genotype

Paper: PMC11436738
